Paper: PMC13772456 (part 4 of 12)
Gene lists read by software from the paper's tables and supplementary files (Rummagene). Names were converted to human gene symbols, whatever the organism studied; row order is not kept.

Column: 12957_2026_4546_MOESM3_ESM.csv--Unnamed_21
Genes (386): ABHD8, ACACA, ACADM, ACYP1, ADAM10, ADAMTS1, AHI1, AIDA, AKNA, ANAPC4, ANGPT2, ANKRD37, ANKRD42, AOAH, AOX1, AP1S1, AP2B1, AP3B1, AP3S1, APIP, APOLD1, ARGLU1, ARHGAP5, ARK2N, ARMC10, ARPC3, ARSA, ASAH1, ASPH, ASXL2, ATL2, ATL3, B4GALT1, BHMT2, BICD2, BIRC5, BMAL1, BNIP3L, BSDC1, BTRC, C19orf44, C1GALT1C1L, C1orf21, C1orf74, C22orf39, C2CD4B, C6orf62, C9orf50, CAAP1, CARMIL3, CASP9, CATSPER1, CCL19, CCNI, CCR8, CD274, CD74, CDK2, CDK6, CENPN, CENPO, CEP57L1, CHM, CIT, CLCN6, CLDN1, CLEC1A, CLIC2, CMTR1, COG2, COG6, COL4A2, COPE, CORO1A, COX7A1, CPSF2, CTH, CTU2, CXCR6, CYTH2, DAB2, DACT1, DAGLB, DCBLD1, DDAH1, DDX42, DDX6, DEAF1, DENND1A, DENND4B, DHODH, DHRS4, DHTKD1, DHX33, DLX5, DNAAF9, DNAJC3, DNASE1L2, DOCK5, DPM3, DUSP23, ECSCR, EEIG2, EFHC1, EIF3H, EMC1, EMC6, EML3, ENTPD3, EOMES, EPHB4, EPHB6, EPSTI1, ERGIC2, ERP27, ERP44, ESYT2, ETF1, EXOC6B, FAHD2A, FAM91A1, FASTKD5, FBXO25, FBXO30, FCER1G, FCHO2, FKBP1B, FKBP2, FLT1, FUOM, FZD4, FZD6, GAB3, GADD45G, GALE, GALNT11, GALNT5, GAS2, GASK1A, GFER, GLG1, GLRX2, GMEB1, GNG2, GNG5B, GNS, GPCPD1, GPD1L, GPSM1, GSTK1, GTF2F2, H2BC21, H4C3, HBEGF, HELZ, HERC4, HOXA3, HPN, HPS4, HRNR, HSBP1L1, HTR2B, HTRA3, HUNK, IER5L, IFITM2, IFITM3, IFT140, IGFBP4, IL16, IL17RC, IQCH, IRF7, ITPR2, JAM3, KCNA2, KCNQ1, KDM3B, KIAA0232, KIAA0586, KIAA0930, KIF20B, KIF2A, KLHL8, KMT5A, KPNA5, LAMB2, LAT2, LCOR, LGI2, LIMS1, LIN54, LONRF2, LTBP2, MAGEE1, MAGEH1, MASP2, MEOX1, METTL14, METTL15, MFNG, MGRN1, MIEF1, MSTO1, MTERF1, MTMR7, MTX3, MXRA5, MYH11, MYL6B, MYO1B, MZF1, NAA35, NAA38, NACA2, NAV2, NCOA5, NCS1, NDC1, NDUFAF3, NDUFS2, NEDD1, NEK2, NEK3, NF2, NFIL3, NFXL1, NGEF, NGLY1, NIPA2, NKAP, NKIRAS2, NKX2-2, NLGN3, NLK, NPM2, NSUN6, NT5C3B, NUDT8, NUGGC, NUP62, ODC1, OSBPL9, OTULINL, PAPLN, PARL, PARP1, PARP16, PARP2, PBXIP1, PC, PCNX4, PDE12, PDE3B, PELI1, PHTF2, PICK1, PIGA, PLD6, PLIN3, PNPLA3, POLR3H, PPM1B, PPP1R16A, PPP3CA, PRDM8, PRICKLE1, PRKD2, PRKDC, PRPSAP2, PTPN21, PYCR1, RAB32, RAB4B, RAD51AP1, RASAL3, RBBP8, RBKS, RBM42, RBM48, RELN, REXO2, RHEB, RIPK2, RNASE6, RNASEH1, RNASEH2A, RNF175, RNF2, RNF5, RPS15, RPS19, RTP4, SAPCD2, SART1, SCCPDH, SCN9A, SCUBE2, SDHA, SEM1, SERGEF, SGMS2, SGO1, SHLD1, SHLD2, SIGLEC10, SKA2, SLC11A2, SLC27A4, SLC2A9, SLC39A13, SLC39A4, SLC44A1, SLC6A8, SNIP1, SNRPF, SNX10, SOCS5, SPECC1, SPG11, SRSF10, STAB1, STAG1, STAT5B, STON1, STRN4, SULT4A1, SUN3, TAF1B, TAL2, TEAD4, TELO2, THEM6, THOC3, TIMM13, TIMM22, TIPRL, TM7SF3, TMEM158, TMEM234, TMEM259, TMTC2, TNS4, TNXB, TOMM70, TPBGL, TPSAB1, TRAPPC14, TRAPPC6A, TRIM33, TRIM36, TRIM5, TRMT61A, TRNT1, TUBB4B, TXNDC9, UBE2C, UBE2N, UCN2, UGGT1, UROS, USP5, UTP14C, VPS25, VTA1, WDR43, WDR46, WSCD1, YARS2, YPEL2, YWHAE, YWHAZ, ZBTB5, ZDHHC1, ZFP30, ZG16B, ZNF329, ZNF347, ZNF367, ZNF451, ZNF543, ZNF653, ZNF66, ZNF680, ZSWIM1, ZSWIM9

Column: 12957_2026_4546_MOESM3_ESM.csv--Unnamed_22
Genes (361): ACER2, ADAMTS5, ADAP1, AFAP1, AGO1, AKAP9, ALDH3A2, ALOX5AP, ANAPC4, ANAPC5, ANGPTL6, AP1AR, AP1M2, APBA1, APIP, ARL2, ARMC7, ATF6, ATG4C, ATOSB, ATP13A3, ATP5ME, B3GALT9, B4GALT6, BAZ1B, BCAT1, BCAT2, BDKRB2, BLTP2, BTF3, BTK, BTN2A2, C11orf24, C16orf46, CASD1, CCDC32, CCDC34, CCL11, CD151, CD1A, CD27, CD72, CD8A, CDCA7, CDCP1, CELF2, CENPS, CEP20, CEP57L1, CEP97, CHORDC1, CHST2, CILK1, CLEC10A, CLN5, CNIH1, COL11A1, COL12A1, COMMD5, COP1, COPS5, COQ4, COQ5, COQ8B, COX20, CPPED1, CRYBB1, CSF3R, CSPP1, CSTF3, CSTPP1, CUTC, CYP2S1, DARS2, DCAKD, DCLK1, DCUN1D5, DDX18, DEPDC1, DHX34, DHX58, DLL1, DLX2, DNAJC30, DOCK8, DRAM1, DST, DUSP4, DYNC1LI2, DZIP3, EBPL, EDEM3, EIPR1, EME2, ETV4, ETV7, EXOC4, EXOSC10, EXOSC2, FAM114A1, FAM13C, FAM174A, FAM174B, FANCA, FANCM, FBXL22, FBXO21, FGF18, FGF2, FILIP1, FILIP1L, FKBP1C, FMC1, FMNL1, FOXK1, FOXO1, FPGS, GALNT1, GALNT3, GCSAM, GDPD3, GFRA1, GINM1, GINS2, GLIS2, GLT8D2, GORAB, GOT1, GPATCH11, GPR155, GPR75, GPR85, GPS2, GPX3, GTF2A1, GTPBP1, GUSB, H2AC11, H2AC14, H2AX, HAGH, HELZ, HERC5, HLA-DOA, HLA-DPA1, HNRNPL, HPCAL1, HPS1, HTRA1, HYKK, IAH1, ICAM3, IFT46, IK, IMPACT, INPP5B, INPP5F, IQANK1, JAG1, KCNK13, KCTD17, KIF13B, KIF4A, KIZ, KLHL8, KNTC1, KRTCAP2, LCOR, LHB, LIME1, LOXL3, LOXL4, LRIF1, LYPD5, LYRM4, MCM4, MCOLN1, MED30, METTL15, MIER3, MRTFA, MTMR3, MUS81, MXD4, N4BP2L1, NAB2, NBAS, NCAPD3, NDUFB10, NEK1, NF1, NFAM1, NIF3L1, NIM1K, NKIRAS1, NMD3, NME7, NPIPB3, NR1H2, NT5C3A, OGFOD1, OLIG2, OTUD6B, P2RX4, PABPN1, PAPOLG, PARG, PAXIP1, PCMT1, PCNX4, PDCD2, PDRG1, PES1, PGRMC2, PHAX, PHC2, PHF1, PHLDA2, PHPT1, PKD1, PKP1, PLAA, PLCB1, PLN, PLPP7, PLVAP, PNPLA4, PNRC2, POLQ, POLR2C, POLR2M, POLR3D, POMP, PPAT, PPOX, PPP1R11, PPP1R9A, PPP5C, PPT2, PRDX6, PRXL2C, PSMA7, PXN, RABEPK, RABIF, RALGAPA2, RAPH1, RARB, RBM11, RBM15, RBM39, RBP4, RELL1, RFT1, RFX2, RIMOC1, RNASE6, RNASEK, RNF135, RNF6, RNF8, RPS8, RPUSD3, RTEL1, RTL6, RUNX2, SAMTOR, SASS6, SDCBP, SERPINB1, SESN2, SF3B6, SH3BP2, SH3BP5L, SHB, SHOC2, SIPA1L2, SLC16A3, SLC36A4, SLIRP, SLIT2, SMG6, SMTNL2, SMYD4, SNRNP35, SNX16, SNX8, SOCS5, SPRN, SPRY2, SRP9, SSBP3, SSBP4, STAG1, STAM2, STAT1, STMN1, STUM, SYDE1, TAF1B, TAGLN, TCOF1, TENT5C, TESC, TFF3, THSD7A, TIGD4, TMEM100, TMEM147, TMEM167A, TMEM209, TMEM39B, TMEM63C, TNS3, TOLLIP, TOP3A, TRAIP, TRAPPC3, TRMT112, TRPM3, TRPV4, TTC12, UBR4, UBXN2A, UCP3, UHRF2, UQCC2, UQCR11, USP2, USP21, USP7, UTP14C, VAMP7, VDAC1, VPS54, WDPCP, WRAP53, WRAP73, XRCC3, XRRA1, ZC3H12A, ZDHHC6, ZIK1, ZMAT3, ZNF200, ZNF229, ZNF273, ZNF292, ZNF431, ZNF469, ZNF550, ZNF567, ZNF580, ZNF619, ZNF629, ZNF658, ZNF665, ZNF681, ZNF701, ZNF830, ZPR1

Column: 12957_2026_4546_MOESM3_ESM.csv--Unnamed_23
Genes (368): A4GALT, ABCB10, ABT1, ACKR4, ADAM11, ADAMTSL4, ALX1, ANKRD30B, AP1G2, APAF1, APIP, APOBEC3F, ARHGAP27, ARK2N, ASAP1, ASIC3, ATG12, ATP10B, ATP13A3, BAG2, BCAM, BCOR, BRD8, BRD9, BRI3BP, C2orf66, C6orf163, C6orf89, CAB39L, CARF, CAVIN3, CBLL1, CCDC122, CCDC171, CCDC194, CCDC66, CCDC85B, CCN5, CD6, CDC50A, CEACAM19, CEMIP2, CENATAC, CEP41, CEP95, CFAP184, CFAP263, CHAF1A, CHD3, CHRAC1, CHST7, CIMIP2B, CLIP3, CNOT6L, COMMD3, COX7A2L, COX7B, CPEB3, CSKMT, CSTF3, CTNNA1, CTSD, CUL1, CUL3, CXCL16, CYB5D1, CYP1A1, CYP2U1, CYS1, DAP3, DCAF13, DDN, DDX18, DDX52, DDX54, DEFB1, DEPDC1B, DHRS3, DISP2, DNAJC21, DNAJC4, DNM3, DNTTIP1, DPP8, EFHC2, EHBP1L1, EIF1B, EIF3M, ENDOD1, ENOPH1, ENSA, EOMES, EPB41L5, ERF, ESM1, ETFDH, ETS1, EVA1C, EVI2B, EXTL2, EYA3, FABP3, FAM133A, FAM234A, FAM53B, FANCM, GAB2, GAB3, GABARAPL1, GARIN5A, GATA2, GATAD2A, GATAD2B, GBP4, GCFC2, GIGYF1, GIMAP4, GIPC2, GJA3, GMPPA, GNB2, GNPDA2, GORASP1, GPATCH4, GPBAR1, GPR132, GPR4, GPRASP3, GPSM2, GPX1, GRB14, GYG2, H4C12, HAUS3, HBP1, HCLS1, HDHD5, HELQ, HINFP, HOMER3, HOOK3, HOXA4, HPN, IDH3G, IFI16, IKZF3, IL2RB, IMPA1, IQCE, IRX6, ITGA7, ITPRIPL2, JMJD1C, JMJD7-PLA2G4B, KAT14, KATNAL1, KCNA3, KCNK13, KDM8, KHDRBS3, KIF11, KLF15, KLHL9, KLKB1, LAMB3, LAYN, LILRB4, LIN7B, LRRC15, LRRC8A, LYPD1, LYPD3, LYPLA1, LYRM7, MACF1, MAFK, MAN2A2, MAP2K2, MAP3K6, MAPKAP1, MBNL2, MBOAT7, MCTS2, MDFIC, MED13L, MFHAS1, MFSD6, MIOS, MIPEP, MIS18BP1, MMS22L, MOB4, MOK, MRPL11, MRPL45, MT-ND6, MTERF1, MTFP1, MTUS1, MX1, NAA16, NAA80, NAV2, NCR3, NDUFA13, NDUFS3, NET1, NF1, NFATC2, NHERF2, NPAS3, NUCLEOLIN, NUMBL, OAT, OGFOD3, OLFML2A, OLFML2B, OLIG1, OMP, ORC4, OXA1L, P2RY12, PACSIN3, PANX1, PAPOLG, PCDHB14, PCNA, PGBD4, PIGL, PIGS, PIK3C3, PIK3R2, PIP5K1C, PISD, PLK4, PLPP4, PLSCR4, PNOC, PNRC2, POLR3B, PON3, PPP1R14A, PPP2R1B, PRF1, PRKN, PRNP, PSMG4, PSPC1, RAB2A, RAC2, RANGRF, RBM5, RCC1, RDH8, RECQL, RENBP, RFK, RHOU, RLN2, RNF13, RNF130, RNF146, RNF19B, RPA2, RPL12, RPL19, RPL28, RPL36A-HNRNPH2, RPL3L, RPP25L, RRAGD, S100A5, SACK1D, SAMM50, SCAF4, SCRG1, SDHD, SEC14L2, SEC62, SEMA3A, SET, SF3B3, SFRP1, SH2D1A, SH3BP1, SHOC2, SIDT1, SIX4, SLC16A14, SLC27A4, SLC4A7, SMARCA1, SMARCAD1, SMIM5, SMKR1, SNAP23, SOD3, SOX12, SPNS2, SPSB2, SRSF12, STAC3, STON1, STYX, SYMPK, SYNJ2BP, TAF1A, TBC1D3L, TBC1D9B, TCF3, TENM4, TENT4B, TERF2, TFAM, TFAP2A, TGFA, TGIF2, TIRAP, TLCD3A, TMED1, TMEM106B, TMEM119, TMEM14A, TNFAIP1, TPGS2, TRAFD1, TRAK1, TRAPPC12, TRPV3, TSHZ3, TSNAX, TSPAN17, TSPAN32, TUBA4A, TXLNG, UBA2, UBALD2, UBE2G1, UBE2Q1, UBQLN4, UBR3, UNC5C, USP40, UST, VPS37A, WDR3, WDTC1, WNK2, XAF1, YDJC, YPEL1, ZBTB33, ZBTB42, ZBTB48, ZC3H3, ZDHHC16, ZER1, ZFC3H1, ZFP41, ZNF257, ZNF311, ZNF326, ZNF527, ZNF551, ZNF776, ZNF790, ZNHIT3, ZSWIM7

Column: 12957_2026_4546_MOESM3_ESM.csv--Unnamed_24
Genes (346): ACSS1, ADAMTS5, ADAR, AGAP3, AHNAK2, AK1, AKAP9, ALG2, ANAPC11, ANKRD11, ANKRD13B, ARL11, ARL17B, ATAD2B, ATF7IP2, ATP8B1, BANP, BAX, BCL10, BEST4, BOLA1, BRD3OS, BST2, C14orf93, C1orf50, C5orf22, CALD1, CCDC82, CCL5, CCT7, CDC23, CDH19, CDH3, CDK5RAP2, CENPN, CEP89, CFAP20, CHD1L, CHEK1, CIB2, CLEC2D, CNFN, CNKSR1, COL8A1, COMMD7, COMMD8, COPS4, CPSF1, CPT2, CPXM1, CRIP2, CSTF3, CTHRC1, CWC27, CXCL11, CYGB, CYSLTR1, CYTH1, DBNL, DCAF15, DDX31, DDX52, DDX59, DLX3, DNAJC15, DNAJC18, DNER, DNTTIP2, DPEP2, DUS4L, DYNC2H1, EBF1, EEF1AKMT1, EIF2A, EIF2B3, EIF2S1, EIF3M, ENG, ENPEP, ENTPD6, EPHA3, ERI2, F2RL3, FAM174C, FAM227B, FAM86B1, FAM91A1, FASTKD5, FBP1, FBXO44, FGD5, FIGN, FLCN, FLOT2, FMO1, FPGT, FUCA2, FURIN, FZD3, GAB1, GABRQ, GALNT11, GET3, GFM2, GINM1, GJC2, GOLGA8A, GOLT1A, GPALPP1, GPANK1, GPAT3, GPR137C, GPR75, GPT2, GSTK1, GTSE1, GYPC, H2AC12, HDLBP, HLA-DOB, HLA-DPB1, HMMR, HOXA4, HRK, HS1BP3, HSPA2, HSPA8, IFI6, IFIT5, IGDCC4, IGF1R, IGSF21, IKZF2, IMPACT, INTS12, ISY1, ITGAE, JAZF1, JMJD1C, KCNJ8, KCTD12, KCTD3, KIAA0586, KLHDC8B, KPNA4, KRT5, LAX1, LCP1, LEO1, LGALS12, LIMCH1, LOXL4, LRCH1, LRRC37A3, MAGI3, MAML2, MAN1A2, MAN2B2, MARK4, MBNL3, MBOAT2, MCRIP2, MEOX2, MIER2, MMP28, MRPL38, MRPS6, MTA2, MX2, NANOS1, NAPEPLD, NCF2, NCK2, NCKAP1, NECTIN3, NEK1, NEK2, NFATC2IP, NOL10, NPTXR, NSMAF, NT5DC3, NTNG1, NUDT21, NUP43, OXSR1, PABPC3, PANO1, PARP4, PARPBP, PCIF1, PDZD2, PEX11B, PGAP3, PHACTR2, PI4K2A, PIK3CA, PILRB, PIPOX, PITPNA, PIWIL4, PLA2G4C, PLAAT4, PLEKHA4, PLXNC1, PNPT1, PODN, POGLUT2, POLE, PPP1CA, PPP4C, PRRC2B, PRSS36, PSMA1, PTGER4, PTP4A3, PTRH1, PUS10, PWP1, PWWP2B, PYCR1, RAB13, RAB21, RABAC1, RCBTB2, RCOR3, RCSD1, RDH10, REL, RETREG2, RGS20, RGS5, RIOK2, RNF111, RNF149, RNF2, RNF32, RNF34, RNMT, RPL14, RPL28, RPL29, RPS19BP1, RPS21, RPS5, RPS9, RTRAF, RXRG, SBNO2, SCFD2, SCMH1, SCPEP1, SDR39U1, SEMA3D, SEPTIN11, SHBG, SIRT2, SLC20A2, SLC2A10, SLC4A1AP, SLC52A2, SLC67A1, SLK, SMARCA2, SMIM29, SMOX, SNCB, SNN, SNX14, SNX20, SPEF2, SPNS1, SPRR1A, SRPX, SSC5D, SSR2, ST20-MTHFS, STARD13, STAU1, STT3A, STYX, SULF1, TACC3, TAF13, TBC1D4, TBC1D8B, TBX19, TCEA1, TCF19, TCF20, TGS1, THAP12, THOC5, THY1, TIPE2, TIPIN, TLL1, TMEM218, TMEM240, TMEM59L, TNFRSF17, TNRC6B, TPM2, TPRG1L, TRAPPC1, TRIM16, TRIM32, TRMT5, TSPAN7, TSPAN9, TTC19, TUBA1C, TUBG2, TUT1, TYR, UBE2H, UBLCP1, UBR3, UCK2, UFD1, UQCC5, USE1, VDR, VPS26A, WASHC1, WDR37, YARS1, ZBED8L, ZBTB21, ZBTB44, ZC3H14, ZC3H4, ZFC3H1, ZNF12, ZNF189, ZNF205, ZNF226, ZNF256, ZNF280D, ZNF354C, ZNF429, ZNF572, ZNF585B, ZNF649, ZNF680, ZXDB

Column: 12957_2026_4546_MOESM3_ESM.csv--Unnamed_25
Genes (341): ABCA6, ACO1, ADAMTS7, ADAT2, AHCYL1, ALG9, ALKBH6, ANKLE2, ANKRD30B, ANKRD9, ANXA5, ANXA9, AP1M1, APLN, APLP2, APOBEC3D, APOM, ARHGAP30, ARMCX5-GPRASP2, ARPC1A, ATAD2B, ATP6V0A2, B3GNT4, BCCIP, BCKDK, BIN1, BMPR1B, BPGM, BSG, BTK, C3orf80, CASC3, CCDC102B, CCDC112, CCDC86, CCL23, CCN4, CCNA1, CCNE1, CD5, CD96, CDCA5, CDKN2AIP, CENPK, CEP170, CES2, CFB, CITED4, CLDN3, CLN5, CNOT6L, COG2, COQ9, CPSF2, CRPPA, CRYZ, CTNNAL1, CUTA, CYFIP1, DAAM2, DENND2B, DEPDC1, DGAT2, DLC1, DNALI1, DOCK4, DPT, DR1, DTD1, DTYMK, DUSP14, DVL2, DYNC1I1, EDEM3, EDIL3, EFNA5, EIF2S1, EIF3D, EIF3J, ELMOD2, ELOVL5, ERBIN, ERCC1, ERCC6L, ERN1, ESF1, EXOC4, EXPH5, FAM3B, FAM43A, FAM53A, FAM78B, FARS2, FAU, FBXO46, FGFBP2, FH, FKBP5, FMN1, FN3K, FNIP1, FNIP2, FOXD1, FOXS1, FPGS, FRAS1, FRK, FYRD1, GCC2, GFUS, GIMAP6, GIMAP8, GINS2, GIPC1, GIPC2, GNAI3, GNRH1, GOLGA3, GPC2, GPR150, GPX2, GSKIP, GSTCD, GSTM5, GSTZ1, GUCY1B1, GZMA, GZMK, H2BC11, HBP1, HDAC2, HDX, HIPK2, HPS6, HSD11B1L, HSDL2, HTRA3, HYCC2, IFNAR1, IFT70A, ING1, IQSEC1, JAML, JSRP1, KALRN, KDELR3, KDM5B, KIAA0319L, KIZ, KLC1, KMT2E, LBX2, LEAP2, LGMN, LMBRD1, LRRC61, LRSAM1, LRWD1, MARK3, MCM8, MED30, MEPCE, METTL16, MICA, MICALL2, MLLT3, MMP15, MPC2, MPZL3, MRPS12, MST1, MTRF1, MYCBP, MZF1, N4BP1, NAPG, NAT1, NAV1, NCKAP1, NFATC2, NFRKB, NFS1, NHS, NLRC5, NMI, NMNAT1, NOTCH1, NOTCH2, NOTCH3, NR2F2, NT5DC2, NUF2, OGT, OMD, OPA1, OSBP, OSBPL5, PAEP, PAFAH1B3, PATZ1, PCP4L1, PDGFRL, PDXP, PEAK1, PGM3, PHACTR4, PHLDB2, PHTF1, PIAS1, PIK3C3, PMF1, PMF1-BGLAP, PMPCB, PNISR, POLA2, PPIH, PPM1B, PPP1CB, PPP3CC, PQBP1, PRKD3, PSENEN, PSMA1, PSME4, PTER, PTP4A1, PTPN4, PTPRE, RAB40C, RACK1, RASL11B, RAVER2, REEP5, REXO2, REXO4, RGS12, RHEB, RHEX, RNF13, ROM1, ROR2, RPL35, RPS29, RRBP1, RRP7A, RSAD2, RTN3, S100A9, SAFB, SCAPER, SEC22C, SEMA4D, SERPINA1, SLC12A8, SLC25A24, SLC26A6, SLC30A5, SLC68A1, SLC9A6, SLFN11, SLTM, SMCR8, SMG5, SNPH, SNRPE, SPAG9, SPARCL1, SPATC1, SPRY1, ST6GALNAC1, STAC3, STAMBP, STARD10, STAU2, STEAP1, TACR2, TAF1, TAF7, TAPBPL, TARDBP, TATDN3, TCFL5, TCIM, TDRD7, TIPE1, TLCD1, TLR3, TMEM107, TMEM165, TMEM192, TMEM223, TMEM87B, TMLHE, TNFRSF1B, TOM1, TP53RK, TPRKB, TPT1, TRAPPC14, TRIM62, TRNT1, TSG101, UBA52, UBAP2L, UBE2B, UBE2Q2, UBXN2B, UFSP1, USP24, USP25, VCL, VCPIP1, VN1R1, VPS13A, VPS26A, VPS72, WASHC2A, WDR48, WDR90, WNT2, YIPF1, ZBTB25, ZDHHC6, ZDHHC8, ZFYVE21, ZGRF1, ZMYM2, ZNF138, ZNF273, ZNF284, ZNF311, ZNF316, ZNF317, ZNF320, ZNF566, ZNF571, ZNF576, ZNF581, ZNF714, ZNF726, ZNF804A

Column: 12957_2026_4546_MOESM3_ESM.csv--Unnamed_26
Genes (331): ABCB10, ACAT1, ACKR3, ACSS2, ADAM10, ADAMDEC1, ADGRL2, AHCY, AHNAK2, AKAP12, ANKRD40, ANKRD55, ARHGAP18, ARHGAP27, ARL13B, ATP5ME, ATP8B1, AXL, B3GALT4, B3GALT6, BCL9, BLCAP, BRI3, C18orf54, CAB39, CACNB2, CAMK1, CAMK2D, CAMK2N1, CAPNS2, CAVIN4, CCAR2, CCDC14, CCDC7, CCR2, CCT3, CCT8, CD300LF, CD46, CD86, CDH26, CDKL5, CEBPA, CENPI, CEP112, CEP135, CEP15, CEP162, CFAP157, CHAF1B, CHD7, CLN8, CMKLR1, CMTM3, CNIH1, CNTD1, COPS9, CORO1A, CPA2, CPSF2, CRCP, CRMP1, CSE1L, CSPP1, CTHRC1, CXCR3, CXXC5, DCLK1, DDIAS, DDX49, DERA, DESI1, DFFB, DHRS11, DIPK1B, DNAJC25, DOCK10, DOCK9, DOHH, DZIP3, EDC4, EDN1, EIF3M, EIF5, ELP5, EML1, EPRS1, ERAP2, ERCC5, EXTL3, F8A1, FAM180A, FANCD2, FASN, FBRSL1, FBXW11, FCHO2, FCN3, FGD1, FKBPL, FMC1, FOXD4, FPR3, GALK2, GAREM1, GIN1, GNAS, GNG12, GNL2, GOLM2, GP1BA, GPR84, GSDMD, HAUS1, HDAC1, HECTD4, HFE, HIC1, HIF1AN, HLA-DQA1, HNRNPA0, HPRT1, HSDL1, HSPA1L, HSPH1, HYCC2, ICE1, ID1, IDH3A, IER3, IGBP1, IL13RA1, IL24, INSIG2, INTS12, INTS5, IQCB1, ISG15, ITGAE, ITSN2, IWS1, JOSD1, KAT14, KATNAL1, KCNK2, KCTD20, KHDC1, KIAA0930, KIAA1586, KLHL36, KLHL4, LAMA4, LAP3, LATS2, LGALS9, LIG1, LRRC4, LRRC58, LYPD6, MAOB, MCM8, MDN1, MEGF9, MEOX1, MICALL1, MIMS2, MINDY4, MIOS, MKRN1, MLXIPL, MMP11, MMP13, MPV17L2, MRPL17, MRPL23, MRPL42, MRPS5, MXRA7, MYH14, NAMPT, NAPEPLD, NAPG, NBEAL2, NCF1, NIPSNAP3B, NOC4L, NOL9, NUDT17, NUP214, OAZ1, OGN, OGT, OSGEPL1, OXCT1, P2RX1, P3H1, P4HA3, PAIP2B, PAXBP1, PCNA, PCNX4, PCSK7, PELI3, PEPD, PHF21A, PLIN3, PLK4, PODXL, POLR1G, PPFIA1, PPIF, PPP1R3C, PPP1R3G, PPP2R2D, PPP3R1, PPP6R1, PRDM1, PRKCQ, PRR14, PRR36, PRR5, PTBP3, PTGIS, RAB11FIP3, RACK1, RAPGEF6, RB1CC1, RBM15B, RBP7, RCHY1, RFC1, RHBDD2, RILPL1, RNMT, RP2, RPS11, RPS16, RRAGC, RSL1D1, RUSC2, S1PR1, SAP18, SCNN1A, SDHC, SDK1, SEC61B, SEMA6B, SERINC5, SFMBT2, SFXN3, SHLD2, SKA3, SLAMF9, SLC16A1, SLC39A11, SLC51B, SNAP29, SP140L, SPAG9, SPECC1L, SPICE1, SPINK5, SPOCD1, SPTAN1, SRBD1, SRR, SSBP1, STAT5B, STK3, SUPT20H, SUZ12, TANGO2, TARBP1, TAS2R19, TBCD, TECTA, THEM6, TLCD2, TMEM209, TOLLIP, TP53, TP53INP2, TRA2B, TRAF3, TRIM14, TRIM8, TRIP4, TRMO, TRUB1, TSEN15, TSG101, TSPAN11, TSPAN4, TTC14, TUBB4A, TVP23B, TXNRD2, UBE2D3, UBXN2A, UFC1, UPRT, UQCC6, URB1, USP19, VASH1, VKORC1L1, VPS16, WARS2, WASF2, WASHC2A, WDR82, WNT9A, YIF1B, YPEL5, ZDHHC4, ZFHX4, ZG16B, ZNF107, ZNF160, ZNF219, ZNF233, ZNF263, ZNF362, ZNF365, ZNF460, ZNF512, ZNF529, ZNF737, ZNF860, ZNF875, ZPR1

Column: 12957_2026_4546_MOESM3_ESM.csv--Unnamed_27
Genes (326): ABCC2, ABTB3, ACACA, ACTR10, ACVRL1, ADAMTS1, ADTRP, AGA, AGGF1, AJM1, AKT2, ALAS1, ANAPC10, ANKRD36, ANO7, APOL1, ARL3, ARMC10, ATAD3C, ATAD5, ATF6B, ATG13, ATP6V1B2, AURKB, B4GAT1, BARX2, C11orf21, C11orf98, C2orf66, CACNA2D1, CALM3, CARS1, CATSPERT, CAV2, CCDC14, CCDC174, CCDC77, CCN1, CD1C, CD320, CD37, CD48, CD8B, CDH6, CDK10, CDK20, CEBPG, CEP41, CEP57, CEP76, CFP, CHCHD6, CHD4, CHMP7, CHN1, CHRAC1, CHST12, CLK1, COL17A1, COL24A1, COPA, COX7B, CTTNBP2, CYB5B, CYP2R1, DARS2, DCUN1D5, DDX59, DIXDC1, DLL1, DMD, DPH3, DROSHA, EEF1D, EIF3L, ELK4, ELOVL1, ENPP5, ENTPD2, ERCC6L2, FAM133B, FAM162B, FAM168A, FANCM, FASTKD4, FAT4, FBXL6, FBXO10, FCGR3B, FERRY3, FITM2, FLNB, FLRT2, GBP2, GCNT1, GFPT1, GGTA1, GLDC, GLIPR1L2, GMFG, GNG10, GOLGA5, GOLGB1, GPX1, GSTCD, GUCY1B1, H2AC25, H2AX, HAUS1, HAUS4, HERC3, HGF, HNRNPH1, HOXD13, HS3ST3A1, HSPA14, HSPA4, HSPG2, IDH1, IFITM1, IFT22, IGFBP5, IL10RA, IL7R, INCENP, ING3, INIP, INO80, ITGA4, ITGAX, IWS1, IZUMO4, KARS1, KBTBD7, KDM5C, KIF26B, KLHL29, KMT2A, KPNA4, KRAS, LARP4, LCOR, LGALS3BP, LMBRD2, LMF1, LMNTD2, LNP1, LRRC42, LTBP4, LYPLA1, LYZ, MAFG, MAN2C1, MATN3, MDFIC, MEI1, MOB1B, MPRIP, MRAS, MRPS23, MRPS27, MSRB1, MTHFR, MTX2, MYO1G, MZT2B, NACC2, NAP1L4, NBPF8, NCOA2, NDRG2, NDRG3, NFATC3, NMT2, NOP53, NPIPB3, NRSN2, NSUN5, NUDT3, NYAP1, OSR2, PAQR4, PARP4, PCMTD1, PCYT1B, PDCD7, PDGFD, PDLIM5, PEBP1, PELI1, PHC3, PHF19, PHF21A, PIKFYVE, PIP4P2, PIPOX, PLA2G6, PLPP3, PLPP5, PLSCR1, PMVK, POLE, POLR2E, POLR3GL, POMGNT2, POPDC1, PPIC, PPIL4, PPM1J, PPP1R13B, PPP1R3B, PPP1R3D, PRDX3, PRKRIP1, PROM2, PRRG1, PSD3, PSORS1C2, PTGER4, PTGES, PTPRC, QPCT, QRFP, RAB1B, RECQL, REST, RFX7, RIC8B, RIN2, RNF145, RNF146, RNF149, RNF182, RNF227, RTCA, RTL8C, S100A2, SALL4, SBDS, SBK1, SCIMP, SCYL3, SFRP4, SH3BGRL, SHE, SIGLEC11, SIX5, SLC25A44, SLC25A6, SLC39A1, SLC45A1, SLC7A7, SLPI, SMAGP, SMDT1, SMIM43, SMYD2, SNAPIN, SNIP1, SNRK, SNX1, SPON1, SPRED2, SPRYD7, SQSTM1, SRGAP2B, SRSF4, STOM, STRIP1, SUDS3, SUGP1, SYNE3, SYNE4, SYNGR1, SYNJ2BP, TDG, TENT5B, TERF2IP, TEX10, THRAP3, TIPARP, TIRAP, TMEM11, TMEM120A, TMEM175, TMEM184C, TMEM225B, TMEM97, TNRC18, TOB2, TRIM28, TRO, TRUB1, TTF2, TUT7, TYMS, UBALD1, UBE2I, UFM1, USHBP1, USP12, USP18, USP54, VAMP5, VCF1, VPS13D, VPS26C, WDHD1, WIPI1, XRN2, ZBED8L, ZBTB46, ZC3H12A, ZCCHC24, ZFP62, ZHX2, ZMAT5, ZNF155, ZNF180, ZNF207, ZNF408, ZNF586, ZNF609, ZNF850, ZNF90, ZSCAN20

Column: 12957_2026_4546_MOESM3_ESM.csv--Unnamed_28
Genes (312): ACP5, ACSL3, ADAM8, ADGRG1, AEBP2, AGAP6, AIP, AMFR, ANKRD40, APC, APOBEC3B, APOOL, AQP11, ARGLU1, ARMH4, ARSG, ASAH1, ATG7, ATL2, ATP5F1E, AXIN1, BABAM2, BACE1, BACE2, BBS10, BET1, BFSP1, BLTP2, BTF3L4, C11orf71, C19orf53, C8orf48, CABLES2, CALB2, CASD1, CASP3, CATSPERT, CAVIN1, CCDC15, CCDC80, CCL23, CCL24, CCL8, CD22, CD53, CD58, CD8A, CDC42SE2, CDH13, CDK15, CDX1, CEP135, CEP170, CEP63, CEP76, CERS6, CHCHD5, CHD1, CILP, CLBA1, CLIP2, CLMP, CNIH1, CNOT10, COL25A1, CPNE3, CREB3L4, CROCC, CSKMT, CYTH2, DCPH1, DDX39B, DELE1, DENND4B, DIABLO, DLX6, DOCK7, DOK4, DRC10, DTYMK, DXO, E2F4, EAF2, EBI3, EGFL7, EIF2AK2, EIF3A, EML1, ENGASE, EPM2AIP1, ERP29, ETAA1, EXO1, FAM120A, FAM149A, FAM241A, FBL, FBXO16, FBXO34, FBXO4, FGD4, FOXM1, FOXO1, FTO, FUNDC2, GABPB1, GALNT11, GCNT2, GFER, GGPS1, GHITM, GID4, GJB3, GK, GLB1, GMCL1, GSR, GSTK1, GTF3C3, H2BC26, H4C11, HABP4, HAMP, HEG1, HFE, HMG20B, HMGN2, HNRNPH1, HNRNPLL, HSPA1L, ID2, ILK, ING1, INPP5B, ITGA8, ITGB2, ITSN2, IVNS1ABP, KDM4B, LAPTM4A, LEMD2, LETMD1, LIN54, LRATD1, LRP1, LTBP1, LUC7L2, MAGEC2, MAN1B1, MAPK1, MAST4, MDGA2, MELK, METRNL, METTL5, MRGPRF, MSH2, MSL3B, MYH9, MYO16, NAP1L4, NAPG, NAPRT, NIPA1, NIPSNAP3A, NOXRED1, NRGN, NUP37, ODF2L, OLFML2B, OPA1, P2RY1, PACSIN3, PANX2, PARPBP, PDCD1, PDE7B, PDZD7, PFKFB3, PGD, PHAX, PIGC, PIGV, PKP3, PLCB4, PLEKHA6, PML, PPDPF, PPFIA4, PPP1R12C, PPP6C, PRAM1, PRDM15, PRDX3, PRPF3, PRR13, PRSS22, PRTG, PRXL2A, PSMA1, PSME4, PSMG3, PSORS1C1, PTPRK, PTTG1, PYM1, RAB17, RAB35, RAB3A, RANBP3, RERE, REX1BD, RFC4, RHPN2, RNF114, RNF24, RPL19, RPL30, RPS15, RPS3A, RUSC1, SCN1B, SEH1L, SEMA4D, SF3A1, SFMBT1, SFRP1, SFXN4, SH2D4A, SHFL, SHOC2, SIGLEC7, SLC13A4, SLC6A6, SLMAP, SMAD7, SMIM15, SMTN, SMTNL1, SNX14, SON, SPARC, SPAST, SPIDR, SRRM1, SSH2, STAT2, STT3A, STX1A, STYX, SUCLA2, SURF1, SUSD3, SWT1, TAF6, TAF6L, TAGAP, TBPL1, TBX19, TENT5A, TFPT, THNSL1, TLR1, TM9SF2, TMEM47, TMEM67, TMEM88, TNIP2, TNPO2, TOMM5, TOP6BL, TRAF3IP2, TRAM1, TRIM37, TRIM47, TRIM6, TRIT1, TRMT5, TTPA, TTYH2, TTYH3, UBB, UBE2H, UBE2T, UBOX5, UBTD2, UCP2, USF1, USF3, VPS35, WDR6, WHAMM, XPO4, XRCC6, XYLT1, ZBED2, ZBED4, ZBTB43, ZNF112, ZNF135, ZNF138, ZNF266, ZNF343, ZNF345, ZNF385A, ZNF513, ZNF552, ZNF572, ZNF597, ZNF630, ZNF839, ZNF93

Column: 12957_2026_4546_MOESM3_ESM.csv--Unnamed_29
Genes (314): AARS1, ABCA8, ABCD1, ACADM, ACOX1, ACSL1, ADA2, ADAT2, AFAP1, AGPAT4, AGPS, AJUBA, ALG9, ALKBH5, ALKBH6, ANGPTL2, AP1AR, AP4B1, AP4M1, APOL4, ARHGAP32, ARL10, ARL13B, ARRDC2, ATG12, ATG3, B2M, B3GALNT2, BCAT2, BPGM, BPNT2, BRICD5, BTF3, C12orf75, C17orf100, CAB39L, CAND1, CBLB, CBY1, CBY3, CCN2, CCNB1, CCND3, CD6, CDKAL1, CDS2, CIRBP, CLIC6, COA4, COL19A1, COL22A1, COL24A1, COPB1, COPS9, CRAMP1, CSNK2A2, CTPS2, CYSRT1, DCT, DDT, DGKE, DNAJB12, DOCK2, ECI1, EIF2S1, ELOA, ENTPD4, EPB41, EPRS1, EXOC4, FAM216A, FAM217B, FANCB, FANCI, FBXO2, FDPS, FDX1, FGD4, FHIP1B, FHL3, FKBP7, FKTN, FLNA, FLRT2, FN1, FYB1, GALNT7, GDE1, GJA3, GPIHBP1, GPR183, GPX8, GRAMD1B, GRHL3, GSKIP, GTF3C3, GULP1, H1-10, HAGH, HAUS1, HCFC1R1, HEATR4, HNRNPA1L2, HRH1, HSPH1, IDH2, IDO1, ILDR1, INPP5D, IQCC, IRF2BP2, ITCH, KANK3, KCNJ14, KIAA1191, KIF2A, KMT2E, LAIR1, LAMB2, LARP1B, LBR, LRRC17, LRRC59, LTB4R2, MAGEE1, MAGI1, MAIP1, MARCO, MBLAC1, MDK, MDM4, ME1, MFAP3, MGAT4B, MGP, MIER1, MIGA2, MLIP, MLXIPL, MMP2, MOV10, MPZL2, MRPS18B, MRRF, MSX2, MTAP, MTERF1, MTMR2, MTMR9, MTR, MTSS1, MYD88, MZT2A, NAT16, NDUFB2, NDUFB8, NHLRC4, NKG7, NMT1, NOB1, NR0B1, NR2C2AP, NRXN3, NSMCE2, NUF2, NVL, OAS3, ODF2L, OFD1, OPN1SW, OPTN, ORC2, OVGP1, P2RY13, P3H2, PANK3, PCDH17, PEDS1, PGAM4, PGBD2, PGM3, PIAS2, PIEZO1, PIGS, PILRA, PIP4K2B, PIP5KL1, PKD1L1, PLXNA1, PODN, PPM1J, PRADC1, PREB, PRELID2, PRH2, PSME3IP1, PTAFR, PTCH1, PTGFRN, PTPRU, QRSL1, RAI2, RALBP1, RAP2A, RAPGEF2, RASGRP4, RBM14, RBM39, RBMX, RBMXL1, REST, RGL4, RNF170, RPL13, RPL34, RPS15, RPS2, RSRC2, RUFY2, SAMD11, SAMD8, SCAF1, SCD, SDCBP, SELENBP1, SERPINB6, SF3A2, SF3B2, SFI1, SGSM3, SH3GL1, SIX2, SLC25A15, SLC30A4, SLC30A9, SLC33A2, SLC4A7, SMIM1, SMNDC1, SMOC1, SNAI3, SNRPB2, SNX29, SPNS2, SPTBN1, STK10, SVBP, SYNJ2BP, SYTL5, TALDO1, TAS2R14, TAX1BP1, TBC1D2B, TCAP, TGS1, TIMM50, TIMP2, TMCC2, TMED1, TMED2, TMEM160, TMEM176B, TMEM33, TMEM68, TMEM9B, TMSB15A, TMSB4X, TNFRSF14, TNIP3, TOB1, TP53BP1, TPGS1, TPM3, TPPP3, TRMT44, TSEN34, TSG101, TTC23, TTC28, TTLL11, UBE2C, UBE2D1, UBE2E1, UFL1, USP21, USP51, VCF1, VCP, VKORC1, VPS50, WASF1, WDR43, WDR89, WFS1, XPA, YME1L1, YWHAE, ZBED8, ZDHHC3, ZFP14, ZFPL1, ZGPAT, ZMAT1, ZNF107, ZNF30, ZNF430, ZNF521, ZNF530, ZNF584, ZNF613, ZNF724, ZNF74, ZNF766, ZNF888

Column: 12957_2026_4546_MOESM3_ESM.csv--Unnamed_30
Genes (292): ABCF2, ACADVL, ACER2, ACSL5, ACSS1, ADAMTSL1, ADRA2C, AGPS, AK1, AKAP9, ANOS1, AOX1, APOLD1, ARFIP1, ARHGAP29, ARHGAP35, ATAD3A, ATG10, ATG4C, ATOX1, ATP6V1C1, AZIN2, B4GALNT1, BAZ2B, BCL9L, BFSP1, BICC1, BRD2, BTF3, C16orf54, C1orf116, C1orf52, CACNB2, CADM1, CALCOCO2, CCDC157, CD200, CDC42SE1, CDH13, CEP72, CEP76, CHD7, CLEC4E, CLIP1, COMMD9, CPA4, CPEB4, CPPED1, CPSF2, CREM, CSNK1E, CTSS, CYP27A1, CYP2U1, DCHS1, DCST2, DDX60L, DEF6, DNAJC10, DNAL4, DNM1, DRAM2, DRC3, DUSP19, DYRK3, DYSF, DZIP1, EFNB1, EIF3A, EIF5, EME2, ENOPH1, ENTPD3, EPSTI1, ESCO2, EVI5L, EXT1, EYA3, FABP7, FAM133A, FAM133B, FAM13A, FAM234A, FANCD2, FANCL, FBN2, FBXL4, FGF22, FOSL2, FOXK1, FUT4, GABRE, GATAD2B, GFM2, GFPT2, GMEB1, GOLGB1, GPATCH2L, GPN1, GPR137, GVQW3, H2BC6, HAUS3, HES4, HK3, HLTF, HMCES, HNRNPLL, HNRNPUL1, ICAM2, IFITM3, IFNGR1, IKZF1, IL11RA, IL17RB, IL18R1, IL2RA, IL32, IL3RA, ING2, JMJD1C, JOSD2, KATNA1, KCNAB2, KCTD13, KHDRBS3, KMT5A, KRABD2, LAG3, LILRA4, LRRC27, LRRC56, LY86, LZTFL1, MAPKAPK3, MEN1, MGAT4A, MIA3, MKRN1, MMGT1, MOB1B, MON1B, MPHOSPH6, MYO10, N4BP2, NAMPT, NDC1, NECTIN4, NEURL4, NICOL1, NOS1AP, OARD1, ODAD4, OFD1, OSBPL5, OTULIN, P2RY8, P4HB, PAFAH2, PAGE5, PALS1, PBXIP1, PCSK7, PDZD8, PELI1, PFDN2, PHF2, PHF21A, PIK3CG, PLEKHS1, PNP, POLR2M, POU2F1, PPIB, PPP1R12A, PPP1R1B, PRXL2B, PSD, PTPN13, PTPN4, PTPRD, R3HDM1, RAD51AP1, RANGAP1, RASL12, RBIS, RBM33, RBSN, RCAN2, RGMA, RNASE2, RNPEP, RPL10, RPL27A, RPS19, S100A16, SACS, SC5D, SCAMP4, SCRN1, SDHAF1, SECISBP2, SEH1L, SELPLG, SEMA3A, SFXN1, SH3BGRL3, SHARPIN, SIMC1, SLC24A1, SLC35D2, SLC49A4, SLC7A7, SLCO2A1, SLCO4A1, SLX4IP, SMC1A, SMIM43, SMYD4, SNRPF, SNX20, SRPK2, SSBP2, ST20-MTHFS, ST3GAL2, ST8SIA1, STAT5A, STRBP, SURF2, SURF6, SUV39H2, TAOK1, TBC1D8B, TBC1D9, TBL2, TESMIN, TIFAB, TIMM10B, TIMM23, TMCO4, TMED6, TMED7, TMED7-TICAM2, TMEM167A, TMEM60, TMEM9, TMEM9B, TNFRSF21, TOMM22, TRAIP, TRIAP1, TRIM22, TRIM37, TRPM2, TRPV3, TTBK2, TTPA, TUBB, TYMS, TYSND1, TYW1, UBE4B, UBXN8, UCN2, ULBP2, UPF2, USP14, USP39, VAV2, VCPIP1, VKORC1L1, VPS37C, WNT2, WNT2B, ZCCHC7, ZMIZ2, ZNF140, ZNF383, ZNF443, ZNF511, ZNF512B, ZNF517, ZNF585A, ZNF623, ZNF70, ZNF772, ZNF83, ZNG1E, ZNRF2, ZRANB3, ZSCAN9, ZSWIM1

Column: 12957_2026_4546_MOESM3_ESM.csv--Unnamed_31
Genes (293): A2M, ABCC4, ACBD7, ADAM15, ADAM22, ADM, AIDA, AKAP11, AMPD3, ARHGAP18, ARHGAP25, ARHGEF11, ARL17B, ARMC8, ARPC1A, ASB2, ATAD5, ATF7IP2, BAZ2B, BCORL1, BEGAIN, BTBD10, C19orf38, C1orf50, C1orf52, C2, CATSPER1, CAV2, CBX1, CCDC194, CCDC34, CCDC87, CCDC88A, CCND3, CCPG1, CD1A, CD300C, CD84, CDK10, CDS1, CEL, CENPS, CEP164, CEP20, CEP89, CFDP1, CGAS, CHIT1, CKAP2L, CLEC4G, CLIP4, CLSTN1, CMTM4, CNKSR3, COL13A1, CREG1, CSRP1, CTSS, CYBRD1, CYGB, CYRIB, DLD, DNAAF2, DNAJB6, DNAJC5B, DPP8, DRAP1, DTD1, ELK4, ERI2, EXTL2, FAM131C, FAM149A, FAXC, FBP2, FNIP1, FOXO1, FRYL, FSIP1, FUT2, FZD10, GASK1B, GLT8D1, GOLGA5, GOT2, GPR146, GPR85, H3C1, HBS1L, HSPA12B, HVCN1, IFI27, IFT80, IGFL4, IMMP1L, INAFM1, ING3, INSIG2, ITCH, JHY, KCNQ1, KLK13, LAMTOR5, LAT, LGI2, LILRB1, LILRB2, LPGAT1, LRP8, LRSAM1, LST1, LXN, MAML1, MAML2, MAN2A1, MAP1S, MATN4, MBIP, MCMDC2, MED12, MEIG1, METAP1, MFAP3L, MFN1, MICAL1, MIER2, MMP11, MON2, MORC4, MRC2, MRPL55, MRPS7, MSANTD4, MTF2, MTRFR, MTX3, NBPF8, NBPF9, NDC80, NDEL1, NDP, NDUFA1, NDUFB3, NENF, NFXL1, NLGN4X, NRAS, NT5DC3, NUBP1, OCEL1, ORAI2, OXR1, OXTR, PARD3, PCDH17, PCDH9, PDE4C, PEAR1, PELO, PELP1, PEX11A, PGF, PHTF2, PI15, PIAS2, PLB1, PLCG1, PLCH1, PLEKHA3, PLEKHB1, PLOD1, PLPBP, PLXNC1, POGLUT2, POLL, PPFIA3, PPTC7, PRDM1, PRDM4, PRIM1, PSMA7, PSMD5, PSTPIP1, QNG1, RAB10, RAB41, RAB5IF, RAC3, RALBP1, RAP1GAP, RARS2, RASSF3, RBM3, RBM8A, RBMS1, RBX1, RCC1, RFT1, RFTN2, RGS10, RIN1, RMC1, ROCK2, RPL32, RPS10, RPS12, RSRP1, RTN4, RUNDC1, S100A16, S1PR4, SACK1H, SAMD8, SCX, SEC61A2, SESTD1, SHARPIN, SIAE, SIRPA, SLC25A22, SLC27A2, SLC38A10, SMAD1, SMAD2, SMAD5, SNRNP40, SNX25, SOX5, SPATA18, SPRY1, SPRYD3, SPTBN5, STARD13, STK3, STK38, SYNGAP1, TAF1B, TAF1D, TAP1, TBC1D10A, TECPR1, TERT, TES, TFDP2, TGFB3, TIGD7, TIMM10B, TLR1, TMEM132A, TMEM147, TMEM204, TMEM231, TMEM31, TMPRSS9, TNFSF13B, TNFSF14, TOMM34, TRAPPC13, TRIM36, TRMT5, TRPV2, TSPAN4, TTC9C, TTYH2, UBE2G1, UBQLN4, UBXN1, ULBP3, UNC13B, USP48, USPL1, VEZF1, VPS26A, VPS33A, WAPL, WDR1, XPO7, YIPF2, ZBED2, ZBP1, ZBTB33, ZC3H7B, ZDHHC21, ZNF174, ZNF205, ZNF398, ZNF419, ZNF48, ZNF518A, ZNF611, ZNF713, ZNF880, ZSCAN31
